Paper: PMC3109875
Source: Rummagene, which extracts columns of genes from supplementary tables. Genes are given as human symbols even where the study used another organism, and not in the table's order.

Column: IJAD2011-729478.nxml--Region
Caption: genotype and age at onset (for the AD at baseline group) are presented in **Table 4**  Genes that have CNV calls from at least one Alzheimer's disease (AD) and/or one mild cognitive impairment (MCI) participant and no healthy controls using the candidate gene approachPPP2R2BATXN1MAGI2RELNGRIN3ALRRTM3LIPAPPM1HCHRFAM7AADAM10DNAJC28DOPEY2GSTT1
Genes (13): ADAM10 ATXN1 CHRFAM7A DNAJC28 DOP1B GRIN3A GSTT1 LIPA LRRTM3 MAGI2 PPM1H PPP2R2B RELN
